Paper: PMC5209713
Gene lists read by software from the paper's tables and supplementary files (Rummagene). Names were converted to human gene symbols, whatever the organism studied; row order is not kept.

Column: srep39782.nxml--Targets
Caption: miRs identified by at least two of these applications and with better prediction algorithms (**Table 1**)  List of miRs with the best prediction algorithm valuesNOTCH1NOTCH2APH1BMAML1RBPJFZD4FZD5FZD6FZD8FZD10AXINGSK3BAPCPTCH1SMOCDKN1AABCB5MYC
Genes (18): ABCB5 APC APH1B AXIN1 CDKN1A FZD10 FZD4 FZD5 FZD6 FZD8 GSK3B MAML1 MYC NOTCH1 NOTCH2 PTCH1 RBPJ SMO
